Paper: PMC9528698 (part 40 of 51)
Source: Rummagene, which extracts columns of genes from supplementary tables. Genes are given as human symbols even where the study used another organism, and not in the table's order.

Column: NIHMS1835045-supplement-Supp_table_11_9.xlsx-RBM20_control-Gene
Genes (60): ANGPTL1, ARSJ, ASPG, ATRNL1, BNC2, CARMIL1, CASR, CDH20, CLEC16A, CLSTN2, CNTFR, COL23A1, CYP3A5, DHRS9, DLGAP1, DOCK5, DPYSL3, ENG, EYS, FGF14, FKBP5, FLNB, FNIP2, FRMD5, GADD45G, ID4, LDLRAD4, LMOD1, LPIN1, MECOM, MSH4, MYL4, NEDD9, NNMT, NPAS3, NPPA, NPPB, NTRK2, PDE10A, PKHD1L1, PLIN2, PPM1E, PRICKLE2, RASD1, SCGB3A2, SH3BP5, SLC16A9, SLC44A1, SLC7A2, SLC7A8, SLN, SMIM17, SORT1, SPMIP2, SPOCK1, TPM3, TTLL7, XPO1, XYLT1, ZBTB16

Column: NIHMS1835045-supplement-Supp_table_11_9.xlsx-TTN_control-Gene
Genes (54): ABTB2, ADGRF4, ALDH1A2, ANGPT1, ANKS1B, ANTXR2, AQP9, ARHGAP24, ATP1B4, BACH2, BICD1, CARMIL1, COL12A1, CPXM2, CRIM1, DHRS9, DIXDC1, DLGAP1, DNER, FKBP5, FOXP2, GULP1, HCN1, KCND2, KCNJ3, KCNMB2, LDLRAD4, LMOD1, MAP3K7CL, MID1, MMP2, MYL1, MYL4, NEB, NPPB, PIP4K2A, PKHD1L1, PLIN2, PPP1R27, PPP2R2B, PROS1, PTPRQ, SAMHD1, SKI, SLC6A6, SPOCK1, SPRED2, STAT4, TPM3, TRIM59, VWC2L, ZBTB16, ZNF385D, ZP1

Column: NIHMS1835045-supplement-Supp_table_34_10.xlsx-LMNA_control-Gene
Genes (242): ABLIM3, ACACB, ACSL3, ACVR2B, ADGRG6, AFAP1L1, AGO2, AGTPBP1, AHDC1, AHNAK, AKAP12, AKT3, ANKS1A, AP3S1, APOLD1, ARHGAP26, ARHGEF7, ARRDC2, ATG2B, ATOH8, ATOSA, ATP11B, ATP2C1, B4GALT1, BAIAP2, C2CD5, CACNB4, CAMTA1, CBFA2T3, CCDC85A, CCND3, CCNH, CCNY, CDK14, CEP44, CERK, CHST11, CHST15, CLEC1A, CMKLR1, CNOT12, COL25A1, CORO2B, CRADD, CRTAC1, CSRNP1, CTSH, CYB5D1, DDX27, DENND3, DGKH, DHRS3, DIP2C, DLL1, DOCK9, DRD4, DSCAML1, DUSP5, DUSP6, EEPD1, EFNA1, EFR3A, EGFR, EGR1, EHBP1, ELL2, ELMO1, EPAS1, EPB41L2, F2RL3, FAM120A, FAM120B, FGD4, FGFR1, FKBP5, FLT1, FNDC3B, FOSB, FOXO3, GABBR1, GALNT18, GDAP2, GPHRB, GRB10, HBA1, HBA2, HBB, HIVEP2, HLF, HNRNPU, HPCAL1, HSPH1, HYAL1, IGSF9B, INTS3, IP6K2, IRAK3, ITGA5, JAK1, JARID2, JDP2, KALRN, KCNB1, KCTD1, KCTD3, KDM3A, KDM6A, KIAA1549, KIF16B, KLF12, KLF7, KLF9, KMT2E, LAMB1, LDLRAD4, LMBR1, LNX1, LPL, LRP5, LRRC1, LYST, MAOA, MCF2L, MCL1, MECOM, MID2, MKNK2, MLLT6, MMP28, MT1M, MTMR14, MYO18B, MYO5C, NASP, NBPF11, NCKIPSD, NDRG1, NEDD9, NKPD1, NR4A1, NUDT16, PARD3B, PCDH19, PDCD6, PDE2A, PDE9A, PDZD2, PELI2, PER1, PIEZO1, PIP4K2A, PIP5K1C, PKD2, PLCXD3, PLEKHG1, PLVAP, PLXDC2, PNPLA2, POLA1, POLR3C, PPP1CB, PPP1R16B, PPP4R3A, PRDM6, PREX2, PRKAG2, PSEN1, PTGR3, PTPRM, PXN, RAPGEF3, RASAL2, RASIP1, RBMS3, RGL2, RNF115, RNF157, RORA, RPGR, RPS6KA2, RPS6KA5, RYBP, SASH1, SCN3B, SEC16B, SFMBT2, SH3BGRL2, SH3RF1, SH3RF3, SIN3B, SIRT5, SKAP2, SKI, SLC25A29, SLC44A5, SLC66A2, SMAD4, SMARCA2, SMCHD1, SMTN, SNED1, SNRNP70, SNTG2, SNX25, SPRED2, SPTBN1, SRGAP2, SSBP3, STARD8, SUSD6, TACC1, TAF13, TAMALIN, TAPT1, TBCD, TCF7L1, TFEB, TIMP3, TLE1, TMCC3, TMEM131, TMEM233, TNS1, TNS2, TPD52L1, TRA2B, TSC22D3, UCK2, UNC13B, USP36, VAV3, WNK1, WNT9B, YBX3, ZBTB16, ZCCHC24, ZDHHC14, ZDHHC21, ZFAND5, ZFYVE28, ZNF516, ZNF518A

Column: NIHMS1835045-supplement-Supp_table_34_10.xlsx-PKP2_control-Gene
Genes (228): ABCG2, ACSL3, ADGRG6, ADIPOR2, AFF1, AFMID, AGPAT4, AKAP12, AKT3, ANKS1A, ARHGAP26, ARHGAP44, ARRDC2, ATOH8, ATP1A1, B4GALT1, BAIAP2, BTG2, C1orf56, C2CD5, CABLES1, CACNB4, CALCOCO2, CARMIL1, CAVIN2, CCL4, CCND3, CCNY, CD109, CDA, CDH11, CEBPD, CECR2, CHPT1, CLEC1A, CMC1, CMKLR1, CNOT12, COL25A1, COL8A1, CORO2B, CSRNP1, CXCL3, CYP4B1, DAAM1, DDIT4, DENND3, DENND6A, DGKH, DHRS3, DLL1, DOCK5, DOCK9, DSCAML1, DUSP1, DUSP5, EGFR, EGR1, EHBP1, ELF1, ELL2, ELMO1, EPAS1, EPB41L2, ESYT2, F2RL3, FAM107A, FGD4, FGFR1, FKBP5, FLVCR2, FNIP2, FOS, FOXO3, GAS6, GGT5, GLUL, GPHRB, GPIHBP1, GRB10, HBA1, HBA2, HBB, HIF3A, HLF, HPCAL1, HYAL1, IGSF9B, IL18R1, IMMP2L, IMPDH1, IP6K2, IRAK3, ITGA10, ITGA5, ITGA9, ITPKC, JARID2, KCNH4, KIAA1755, KIF21B, KLF12, KLF2, KLF4, KLF7, KLF9, LDLRAD4, LENG8, LHFPL6, LIFR, LMBR1, LNX1, LPL, LRCH1, LRRC1, LSS, LUC7L2, LYST, MAOA, MAP2, ME3, MECOM, MED13L, MLLT3, MMP28, MT1A, MT1E, MT1M, MT1X, MT2A, MYO5C, MYOF, NBPF20, NCKIPSD, NCOA3, NCOA7, NEDD9, NFKBIA, NINJ2, NKPD1, NR4A1, NRG3, NUDT16, NUP160, OGA, OLFM1, OSBPL5, OTUD7A, PACSIN2, PAQR5, PCDH19, PDE2A, PDE9A, PDK4, PDZD4, PELI2, PER1, PIP4K2A, PLCXD3, PLEKHG1, PLPPR4, PNMT, PNPLA2, POLR3C, PON2, POSTN, PPP1R16B, PPP3CC, PRDM6, PRELID2, PRKAG2, PRSS23, PTPN18, PTPRM, RAPGEF3, RASAL2, RGS11, RHOB, RNF115, RPGR, RYBP, SASH1, SEPTIN9, SH3BGRL2, SH3RF1, SH3RF3, SLC25A29, SLC2A3, SLC4A4, SLC6A4, SNED1, SNTG2, SNX8, SORBS1, SORBS3, SPRED2, SRGAP2, SRGAP2B, SRGN, SRPX, ST3GAL1, STARD3, STC1, STK24, TACC1, TAL1, TAMALIN, TCF7L1, TIMP3, TIPARP, TLE1, TMCC3, TNFAIP3, TP53I3, TPD52L1, TPK1, TPO, TSC22D3, TTC7A, UCK2, UNC13B, WNK1, WNT9B, ZBTB16, ZDHHC14, ZFHX3, ZFP36, ZFYVE28

Column: NIHMS1835045-supplement-Supp_table_34_10.xlsx-PVneg_control-Gene
Genes (207): ABCG1, ABLIM3, AFF1, AGO2, AKT3, ANKRD11, ANKS1A, APOLD1, ARAP3, ARHGAP26, ARHGEF7, ATOH8, ATXN3, B4GALT1, BACH2, BAIAP2, BCKDHB, CA2, CAMK1D, CCND3, CD1D, CDK14, CDYL2, CHST11, CHST15, CHST3, CLEC1A, CLMN, CNTNAP3B, COL25A1, COP1, CORO2B, CSRNP1, CTIF, CYTH1, CYTH3, DENND2A, DENND3, DEPTOR, DGKH, DIP2C, DLL1, DNMT3A, DOC2B, DOCK1, DOCK9, DSCAML1, DUSP5, DUSP6, EEIG2, EGFR, EGR1, EHBP1, ELMO1, ELOVL7, EPAS1, EPB41L2, EPB41L3, ERGIC1, F2RL3, FAM193A, FAM20C, FAM78A, FARP1, FGFR1, FKBP5, FOS, FOSB, FOSL2, FTO, GABBR1, GALNT18, GFOD1, GPR12, GRB10, GRK5, GSE1, HBB, HIVEP2, HPCAL1, HYAL1, IGSF9B, IL21R, INPP5D, IRAK3, JARID2, JDP2, KCNN3, KDM6A, KIF21B, KLF7, LAMB1, LDLRAD3, LDLRAD4, LPL, LRCH1, LRP5, LRRC1, LSS, MAOA, MAOB, MCF2L, MCM3AP, MGAT5, MN1, MTHFD1L, NBPF15, NCKIPSD, NCOR2, NDRG1, NINJ2, NR4A1, PACS1, PACSIN2, PALD1, PARD3, PARVB, PCDH19, PDE4D, PDE8A, PDZD2, PELI2, PER1, PER2, PIP4K2A, PIP5K1C, PITPNC1, PKD2, PLPPR4, PLXNA4, POLR3C, PPP1R16B, PREX2, PRKAR2A, PRKCE, PRKCH, PTPRM, PXN, RAPGEF2, RIN3, RNF115, RORA, RPS6KA2, RPS6KA5, RYBP, SAMD11, SASH1, SFMBT2, SH3BGRL2, SH3RF1, SH3RF3, SHANK3, SIN3B, SIRT5, SKI, SLC25A26, SLC45A4, SLC4A7, SLC66A2, SMAD6, SMARCA2, SMCHD1, SMYD3, SNRK, SNX25, SPPL3, SPRED2, SPRY4, SPSB1, SPTBN1, SRGAP2, SSBP3, ST3GAL1, STARD13, SUFU, SUSD6, TACC1, TAFA5, TAMALIN, TBCD, TBL1X, TCF7L1, TDRD10, TMCC3, TMEM233, TMEM255B, TNS1, TRAF5, TSC22D3, TSHZ1, TSPAN9, USP3, USP9X, VAV3, VEGFA, WDFY1, WNK1, WT1, WWTR1, XAF1, ZBTB16, ZDHHC14, ZFHX3, ZFYVE28, ZHX2, ZNF467, ZNF516

Column: NIHMS1835045-supplement-Supp_table_34_10.xlsx-RBM20_control-Gene
Genes (203): ABLIM3, ACACB, ADAMTSL2, ADGRG6, ADIPOR2, AFMID, AKAP12, AKT3, APOLD1, ARAP3, ARFGEF3, ARRDC2, ATOH8, B4GALT1, BAIAP2, BAIAP2L2, C1orf56, CABLES1, CAMTA1, CCND3, CCNH, CDC42SE1, CDK14, CERK, CHST11, CLEC1A, CMKLR1, CNOT12, CNR1, COL25A1, COL6A2, CORO2B, CPNE5, CRACDL, CRTC3, CSRNP1, CXCL2, DENND3, DHRS3, DLL1, DOC2B, DOCK9, DUSP1, EGFR, EGR1, EHBP1, ELF2, ELMO1, ELOVL2, EMP1, ENG, EPAS1, EPB41L3, ETF1, F2RL3, FAM107A, FAM20C, FAM78A, FARP1, FGD4, FGFR1, FKBP5, FOS, FOSB, FOSL2, FOXO3, GARRE1, GRB10, GSE1, HBA1, HBA2, HBB, HIVEP2, HPCAL1, HYAL1, IER2, IGSF9B, IL13RA1, IL18R1, IL21R, IP6K2, IRAK3, ITGA5, ITPKC, ITPRIP, ITSN2, JDP2, KLF7, KLF9, LDLRAD4, LIFR, LNX1, LPL, LRP5, LRRN2, LYST, MAP3K5, MAP3K6, MAP4K2, MAST3, MBOAT2, MCF2L, MCL1, ME3, MECOM, MGP, MMP28, MOB2, MT1A, MT1E, MT1M, MT1X, MT2A, NAMPT, NBDY, NCKIPSD, NCOA7, NCOR2, NDRG1, NEDD9, NHS, NINJ2, NNMT, NOL4L, NR4A1, NRG3, NUDT16, PCDH19, PDE2A, PDE9A, PELI2, PER1, PHF20, PIP5K1C, PLCXD3, PLEKHG1, PLVAP, PNPLA2, POLR3C, PON2, POSTN, PPARD, PRDM6, PRKAR2A, PRSS23, PSEN1, PTPRM, PXN, RANBP17, RASAL2, RASSF1, RIMKLB, RNF115, RNF122, RPGR, SAMD11, SASH1, SH3BGRL2, SH3RF1, SH3RF3, SIN3B, SKI, SKIL, SLC25A29, SLC2A3, SLC4A7, SLC66A2, SMAD6, SMAD7, SNRNP70, SNTG2, SNX25, SPAG9, SPRED2, SRGAP2, SSBP3, ST3GAL1, STK38, STK39, SUSD6, TACC1, TAF13, TAMALIN, TBCD, TDRD10, TIPARP, TMCC3, TMEM176B, TNFRSF1B, TNS2, TPD52L1, TPK1, TPST2, TSC22D3, UAP1, VAV2, VEGFA, WASF3, WIPI1, WNK1, WWTR1, ZBTB16, ZNF347

Column: NIHMS1835045-supplement-Supp_table_34_10.xlsx-TTN_control-Gene
Genes (398): ABLIM1, ABLIM3, ABR, ACACB, ACAD9, ACSL3, ACSL5, ACTC1, ADAMTSL2, ADD1, ADGRG6, ADGRL1, ADIPOR2, AFAP1L1, AFF1, AFMID, AGO2, AHDC1, AKAP12, AKT3, ALPK3, ANKRD11, ANKS1A, ANO2, APOLD1, ARAP3, ARHGAP26, ARIH2, ARL17B, ARRDC2, ART1, ATOH8, ATOSA, ATP11B, ATXN3, AVIL, B4GALT1, BAIAP2, BCKDHB, BPTF, CAB39, CABLES1, CACNB4, CCDC68, CCM2L, CCND3, CCNH, CCNY, CD109, CD160, CDA, CDC42BPB, CDC42EP5, CDC42SE1, CERK, CHST15, CHST3, CKB, CLEC1A, CLMN, CMKLR1, CNOT12, CNR1, COL25A1, COL8A1, CORO2B, CPAP, CPEB3, CRACDL, CRACR2B, CRTAC1, CRTC3, CSRNP1, CTIF, CYP4B1, CYTH1, DCUN1D2, DDX27, DENND2A, DENND3, DHRS3, DIP2C, DIXDC1, DLGAP4, DLL1, DOC2B, DOCK5, DOCK9, DSCAML1, DUSP5, EBF3, ECD, ECE1, EEF1A2, EEPD1, EGFR, EGR1, EHBP1, ELL2, ELMO1, ELN, EMP1, EMP2, EPAS1, EPB41L2, EPB41L3, EPB41L5, ERGIC1, ESYT2, EXOC3L2, F2RL3, FAM20C, FAM78A, FCHSD2, FGD4, FGD5, FGFR1, FKBP5, FLT1, FMN1, FMNL2, FMNL3, FNDC3B, FOS, FOSB, FOSL2, FOXO3, GABBR1, GALNT18, GAS6, GATA6, GFOD1, GIT1, GPD2, GRAMD4, GRB10, GRIN2B, GRK5, GSE1, HBA1, HBA2, HBB, HEG1, HIC2, HIF3A, HIVEP2, HPCAL1, HYAL1, IFFO2, IGSF9B, IL13RA1, IMMP2L, INMT, INSR, INTS3, IP6K2, IRAK3, ITGA10, ITGA5, ITGA9, ITSN2, JARID2, JDP2, KALRN, KCNH4, KCTD1, KDM3A, KDM6A, KIAA0232, KIAA0825, KIAA1671, KIAA1755, KLF12, KLF7, KLF9, KPNA6, LDLRAD4, LENG8, LIFR, LLGL2, LMBR1, LNX1, LPL, LRP5, LRRC1, LSS, LYST, MAFF, MAOA, MAP3K5, MAP4, MARK3, MARK4, MAST3, MB, MCF2L, MCL1, MCM3AP, ME3, MECOM, MED13L, MEF2D, MIDEAS, MKNK2, MLLT3, MMP28, MN1, MT1A, MT1E, MT1M, MT1X, MT2A, MTHFD1L, MTMR9, MYL2, MYL3, MYO5C, NASP, NAV2, NBPF20, NBPF9, NCALD, NCKIPSD, NCOA7, NCOR2, NDRG1, NEDD9, NFATC1, NHSL1, NHSL3, NINJ2, NPPA, NPPB, NR4A1, NR4A2, NR4A3, NRG3, NXN, OGA, OLFM1, OSBPL5, PACSIN2, PARP8, PARVB, PCDH19, PDE2A, PDE8A, PDE9A, PDIA5, PECAM1, PELI2, PER1, PHC2, PHF20, PIEZO1, PINK1, PIP4K2A, PIP5K1C, PITPNC1, PKD1, PKD2, PKIG, PLCB4, PLCXD3, PLEKHG1, PLVAP, POLR3C, PON2, POSTN, PPP1CB, PPP1R16B, PPP4R3A, PRDM11, PRDM6, PRELID2, PRKAB1, PRKAG2, PRKAR2A, PRSS23, PSEN1, PTPRM, PXN, RAB27A, RAPGEF3, RASAL2, RASIP1, RASSF1, REV1, RIMKLB, RIN3, RNF115, RNF122, RNF217, RORA, RPS6KA2, RPS6KA5, RREB1, RYBP, SAMD11, SASH1, SCN1B, SEMA5B, SEPTIN9, SETD3, SFMBT2, SH2D3C, SH3BGRL2, SH3GL1, SH3RF1, SH3RF3, SIK1, SIN3B, SIRT5, SKI, SKIL, SLC25A29, SLC41A3, SLC44A5, SLC4A7, SLC66A2, SLC75A1, SLC9D1, SLCO2A1, SMAD3, SMAD6, SMAP2, SMARCA2, SMCHD1, SNED1, SNRK, SNX25, SORBS1, SORBS3, SOS2, SPIRE1, SPRED2, SPSB1, SPTBN1, SREBF2, SRGAP2, SSBP3, ST3GAL1, STARD8, STAT5B, STK24, STK38, STX2, SUSD6, TACC1, TAF13, TAMALIN, TBCD, TCF7L1, TFEB, THRB, TIMP3, TIPARP, TIPE3, TLE1, TLK1, TLN2, TMC7, TMCC3, TMEM132C, TMEM184B, TMEM233, TNNI3, TNS1, TPD52L1, TPM1, TPO, TPST2, TPTEP2-CSNK1E, TRAF5, TSC22D3, TSPAN9, UBN2, UCK2, UMODL1, UNC13B, USP36, VAV2, WASF2, WNK1, WNT9A, WNT9B, WWTR1, YBX3, ZBTB16, ZFHX3, ZFYVE28, ZHX2, ZNF251, ZNF263, ZNF274, ZNF516, ZNF704, ZNF750

Column: NIHMS1835045-supplement-Supp_table_44_11.xlsx-PKP2_control-Gene
Genes (41): ARRDC2, CCDC141, CELF2, CHKA, CLEC4E, CPM, CSGALNACT1, CTTNBP2, DLGAP2, DUSP1, ELMO1, FGL2, FKBP5, FOS, FOXN3, GLIS3, HBA1, HBA2, HBB, INSR, KCNMA1, KLF2, LDLRAD4, MAN1A1, MRC1, MS4A4E, MT2A, MXD4, NHSL1, NR4A3, OGFRL1, PDK4, RGS1, SH3BP5, SRGAP1, THBS3, TSC22D3, TXNIP, WASHC2A, ZBTB16, ZFP36L2

Column: NIHMS1835045-supplement-Supp_table_44_11.xlsx-PVneg_control-Gene
Genes (102): ABCA13, ADORA2B, AFF2, ALCAM, ANKRD22, ANXA1, AQP9, ARG1, ARID5B, AZU1, B2M, BATF2, BCL2A1, BPI, C16orf86, CCL8, CD109, CD22, CD274, CD300LF, CD36, CEACAM6, CHI3L1, CXCL10, CYP27A1, DHRS9, DUSP6, EGR1, EGR2, EPSTI1, ERG, FGF14, FLRT2, FN1, FOS, FOSB, GBP1, GBP5, GCH1, GLDN, GPC4, H2AC6, H3-3B, HGF, HLA-B, HSPA5, IER2, IFI44L, IFIT3, IFNLR1, JAKMIP2, KCNK13, KLF6, LCP1, LIPA, LNPEP, LPL, MGLL, MITF, MMP9, MPO, MS4A3, MX1, MX2, MYO1E, MYOF, NPPB, OAS1, OAS2, P2RX7, PARP14, PDE4B, PDK4, PIM1, PLAC8, PPM1E, RASGRP3, RASL11B, RFX8, RGCC, RIGI, SAMD4A, SAMD9L, SCIN, SHROOM4, SLC28A3, SLFN12L, SNTB1, SPP1, STAT1, TAGAP, TAP1, TMEM255A, TPRG1, TPST1, TRAF1, TRAF3IP3, TRIM50, XAF1, ZNF385D, ZNF697, ZNF804A

Column: NIHMS1835045-supplement-Supp_table_44_11.xlsx-TTN_control-Gene
Genes (20): ACSL1, ALAS2, CD163L1, CPM, CSGALNACT1, FKBP5, HBA1, HS3ST2, IL7, MAN1A1, MRC1, NHSL1, PDE4D, PDGFC, PDK4, SLC1A3, SPTA1, SRGAP1, TXNIP, ZBTB16

Column: NIHMS1835045-supplement-Supp_table_44_20.xlsx-control_LMNA-Gene
Genes (53): ADGRE2, AQP9, BAP1, BICD1, CCR1, CDCP1, CLEC5A, CUX2, DUSP2, DYSF, ETV5, FABP4, FAM78B, FBLN5, FCGBP, FLNB, GPC4, HIPK2, HIVEP3, HK3, HPCAL1, HSP90B1, KCNK13, KIFC3, MANF, MGAM, MILR1, MLXIPL, NEURL2, NRP1, OGDH, PCOLCE2, POGLUT3, PRAM1, PRKCA, PRR16, RAB5IF, RFLNB, RHOH, RIPOR2, RUNX1, S100A6, S100A8, SEMA4B, SLC16A10, SLC39A8, SLC9A1, ST8SIA4, TGFBI, THBS1, TPST1, VCAN, ZNF385D

Column: NIHMS1835045-supplement-Supp_table_44_20.xlsx-control_PKP2-Gene
Genes (76): ADGRE2, ANPEP, AQP9, CCL2, CCR1, CD36, CDCP1, CR1, CTSL, CUX2, CYTH4, DLGAP1, DOCK3, DRAM1, DYSF, EEPD1, EPAS1, FABP4, FBLN5, FCGBP, FGD6, FLNB, FN1, FOSL1, FPR1, GALE, GPC4, HK3, HSP90B1, HSPA5, IL10, IL1R2, IMPG2, KCNK13, LAP3, LMNB1, LPAR3, LRP1, MBOAT7, MBP, MGAM, MICALL1, MLXIPL, MYO1G, NEURL2, NRP1, PAPPA2, PCOLCE2, PKD1L3, PLAU, POP1, PPP1R14B, PRAM1, PRKCA, PRR16, PSMD13, RAB7B, RARA, RASGRP3, RHD, SDF2L1, SEC11C, SERPINE1, SLC16A10, SLC2A3, SLC39A8, ST8SIA4, TGFBI, THBS1, TPRG1, TPST1, TUBB2A, VCAN, ZNF385D, ZNF577, ZNF710

Column: NIHMS1835045-supplement-Supp_table_44_20.xlsx-control_PVneg-Gene
Genes (8): CTU1, FCGBP, FLNB, GLDN, HOXB2, MTMR11, SERPINE1, THBS1

Column: NIHMS1835045-supplement-Supp_table_44_20.xlsx-control_RBM20-Gene
Genes (17): ASPH, CCL2, CD36, CUX2, FBLN5, FCGBP, GPC4, ITGA3, MGAM, MLXIPL, NRP1, PRAM1, PTCRA, SERPINE1, SLC39A8, SYN2, ZNF786

Column: NIHMS1835045-supplement-Supp_table_44_20.xlsx-control_TTN-Gene
Genes (67): ABLIM3, ACTB, ADA, APOD, ASPH, BCL2A1, CCL2, CD36, CLSPN, CREM, CTSL, DOCK3, DUSP2, DYSF, ERGIC3, FABP4, FBLN5, FCGBP, FGD6, FN1, FSIP1, GLDN, GPATCH4, GPRC5C, HIPK2, HK3, HSP90B1, IER3, IL1R2, JAK3, LGALS1, LMNA, LMTK1, LPAR3, MARCO, ME2, MICALL1, MRPS6, NAA25, NAMPT, PCOLCE2, PDIA3, PPM1E, PRKCA, PTCRA, RAB7B, RASGRP3, RFLNB, RHOH, S100A4, S100A6, S100A8, SEMA4B, SERPINE1, SLC12A8, SLC2A3, SLC39A8, STING1, TGFBI, THBS1, TIMP1, TNFRSF11A, TPRG1, TPST1, VCAN, ZNF385D, ZSCAN20

Column: NIHMS1835045-supplement-Supp__table_1.xlsx-disease_samples-Unnamed_9
Caption: (Fig. 1A), obtained prior to any mechanical support in 61 patients and 18 controls (**Tables S1**)
Genes (13): BAG3, DES, DSP, FKTN, FLNC, LMNA, PKP2, PLN, RBM20, TNNC1, TNNT2, TPM1, TTN

Column: NIHMS1835045-supplement-Supp_table_30.xlsx-LMNA_control-Gene
Caption: Mesothelial (Figs. 3D, S19-21, Table S29). Shared DEGs occurred across all and between genotypes (**Table S30**)
Genes (466): AASS, ABCA5, ABLIM3, ACSL3, ACSL5, ADAMTS15, ADGRF4, ADGRL2, AFAP1L1, AGAP4, AGO2, AGTPBP1, AHDC1, AHNAK, AKT3, ALG13, ANAPC4, ANKRD36, ANKRD36C, ANKS1A, AP3S1, AP4B1, APBB3, ARAP3, ARHGAP26, ARHGAP32, ARHGEF7, ATG2B, ATP10D, ATP11B, ATP2C1, ATP7B, B4GALT1, BACH2, BAIAP2, BAIAP3, BCKDHB, BCLAF1, BLTP1, C18orf54, C2CD5, CACNB4, CAMKK1, CAPS, CASD1, CBFA2T3, CCDC112, CCDC180, CCDC50, CCDC7, CCDC85A, CCDC92, CCM2L, CCND3, CCNH, CCNL1, CD93, CDC34, CDH23, CDK14, CDK9, CEP120, CEP192, CEP44, CHST15, CIT, CLEC1A, CMKLR1, CNOT12, CNTNAP3B, CNTRL, COL25A1, CORO2B, CPD, CPEB2, CRACR2B, CREB5, CSAD, CSNK1E, CSRNP1, CTDSPL, CTSH, CYB5D1, CYRIA, DCUN1D2, DCUN1D4, DDX60, DDX60L, DENND2A, DGKH, DHX15, DICER1, DIP2C, DMTF1, DOC2A, DOC2B, DOCK1, DOCK9, DSCAML1, DUSP2, DUSP6, EEPD1, EFCC1, EFNA1, EFR3A, EGFR, EHBP1, EHD4, ELMO1, EPAS1, EPB41L2, EPB41L5, ERI3, ERLIN1, ESYT2, ETF1, ETV1, EXOC5, EXT2, FAHD2A, FAM117B, FAM120A, FAM120B, FAM78A, FBRSL1, FBXL4, FGFR1, FGFR1OP2, FILIP1, FLT4, FLVCR2, FMNL2, FMNL3, FMR1, FNBP1L, FNDC3B, FNIP2, FOCAD, FOSB, FYN, FZD4, GABBR1, GALNT18, GALNT7, GDF7, GKAP1, GNAI2, GNB5, GOLGA8B, GPCPD1, GPHRB, GRAMD4, GRB10, GRPEL2, GSKIP, HBA1, HBA2, HBB, HEG1, HERC3, HHAT, HIC2, HID1, HIVEP2, HLF, HNRNPU, HPCAL1, HSD17B4, HSPA1A, HSPA1B, HSPH1, ICA1, IFFO2, IFNGR1, IGSF9B, IKZF5, INF2, INHBB, INTS3, IPO5, IQSEC1, IRAK3, ITGA6, ITPK1, IVNS1ABP, JAK1, JARID2, JDP2, JUP, KALRN, KCTD1, KDM3A, KIAA0825, KIT, KLF12, KLF7, KSR1, LAMA3, LAMB1, LAYN, LBR, LDLRAD4, LGR4, LHFPL6, LIFR, LIMD1, LMBR1, LNX1, LOXHD1, LPL, LRCH1, LRP5, LRRC1, LRRC40, LRRN2, LSS, LTN1, LUC7L2, LYST, MAN1A2, MAN1C1, MAN2A1, MAP2, MAP4, MAP4K2, MAPK8, MBNL2, MBOAT2, MCF2L, MCM6, MED13L, MEF2D, MFNG, MGAT4A, MGAT5, MGLL, MID2, MKNK2, MLLT3, MLLT6, MMP28, MOB2, MTMR14, MTPN, MYO5C, MYRIP, NASP, NBEA, NBPF15, NBPF20, NBPF9, NCALD, NCBP3, NCK2, NCKIPSD, NCOR2, NDFIP2, NDRG1, NEDD9, NEU3, NEURL1B, NFIB, NOS1AP, NPIPB5, NPPA, NPTN, NT5DC1, NUDT16, NYNRIN, OSBPL7, OTUD7A, OXCT1, PALD1, PAM, PAPOLA, PARD3B, PCDH19, PDE4B, PDLIM1, PDZD2, PELI2, PER1, PHC2, PHIP, PHKA1, PIP4K2A, PIP5K1C, PKD2, PKIG, PLCB4, PLEKHG1, PLVAP, PLXDC2, PLXNB2, PODN, POLR3C, PPP1CB, PPP1R12C, PPP1R16B, PRDM11, PRDM6, PRELID2, PREX2, PRKAB1, PRKCE, PRKX, PTPN18, PTPRM, PUS10, PXDN, PXN, RAB11FIP3, RAB14, RALB, RAPGEF3, RASAL2, RASIP1, RBM5, RBMS3, REPS2, RGL2, RIN3, RNF115, RORA, RPS6KA2, RPS6KA5, RREB1, RXRA, RYBP, SASH1, SEC16B, SEMA6A, SEPTIN9, SERGEF, SFMBT2, SFPQ, SH2D3C, SH3BGRL2, SH3PXD2A, SH3RF1, SH3RF3, SH3TC2, SHANK3, SIN3B, SIPA1L2, SIRT5, SKAP2, SKI, SLC16A2, SLC25A27, SLC25A28, SLC25A32, SLC39A8, SLC66A2, SLC75A1, SLC9D1, SLCO3A1, SLFN11, SMAD3, SMAD4, SMARCA2, SMCHD1, SMTN, SNED1, SNTG2, SNX24, SNX25, SOS2, SP4, SPRED2, SREBF2, SRGAP2, SSBP3, SSC5D, STARD3, STARD8, STK39, STPG2, SUCO, SUPT20H, SUSD6, SVIP, SYCP2, SYT7, TAB3, TACC1, TAF4, TAMALIN, TAPT1, TBC1D2B, TBCD, TBL1X, TCF7L1, TFDP1, TFEB, TIPARP, TLE1, TLN2, TMEM131, TMEM164, TMEM233, TMTC2, TNS1, TNS2, TOR1AIP1, TPCN2, TPD52L1, TRA2B, TRAF5, TSC22D2, TSC22D3, TSHZ1, TSHZ3, TTC39C, TTC5, TTYH2, TUBE1, TUBGCP6, UBL3, UBN2, UBR4, UCK2, UGGT2, UNC93B1, USP12, USP24, USP36, USP38, USP6NL, USP7, VAV2, VIP, VPS26B, WDR27, WDR47, WDR48, WFS1, WNK1, WNT9A, XAF1, XPO1, YBX3, YWHAB, ZBTB37, ZC3H13, ZCCHC24, ZCCHC7, ZDHHC14, ZDHHC21, ZDHHC9, ZFAND5, ZFHX3, ZFYVE28, ZMAT1, ZNF117, ZNF189, ZNF202, ZNF251, ZNF280D, ZNF496, ZNF516, ZNF518A, ZNF528, ZNF704, ZNF727, ZNF782

Column: NIHMS1835045-supplement-Supp_table_30.xlsx-PKP2_control-Gene
Caption: Mesothelial (Figs. 3D, S19-21, Table S29). Shared DEGs occurred across all and between genotypes (**Table S30**)
Genes (321): AASS, ABCG2, ACSL3, ADAMTS15, ADGRG6, ADGRL2, AFF1, AGAP3, AGAP4, AGTPBP1, AHDC1, AKT3, ANKRD20A1, ANKS1A, AP3S1, APOLD1, ARHGAP26, ARHGEF7, ARID1B, ARL17B, ARRDC2, ARSA, ASCC1, ASIP, ATAD2, ATOH8, ATP10A, ATP11B, ATP7B, B4GALT1, BACH2, BAIAP2, BCL2L13, BICC1, BID, BTG2, C17orf58, C1QTNF1, C1orf56, C2CD5, CA4, CACNB4, CADPS2, CAPNS1, CARMIL1, CAVIN2, CBFA2T3, CCDC14, CCL4, CCND3, CCNH, CD109, CDA, CDC42EP4, CDC42SE1, CDK14, CEBPD, CHST3, CHST7, CIT, CLEC1A, CLMN, CMKLR1, CNOT12, CORO2B, CPD, CRACR2B, CREB5, CSRNP1, CTDSPL, CTSH, CX3CL1, CXCL3, CYP4F12, DDIT4, DECR1, DENND2A, DENND2C, DENND3, DGKH, DHX15, DIP2C, DLGAP1, DOCK5, DOCK9, DSCAML1, DUSP2, DUSP5, EEPD1, EFR3A, EGFR, EHBP1, ELL2, ELMO1, ELOVL7, ELP2, EPAS1, EPB41L2, EPB41L3, EPB41L5, ERN1, ESYT2, FAM120B, FBXO3, FCHSD2, FKBP5, FLVCR2, FMNL2, FNBP1L, FNDC3B, FNIP2, FOXO3, FZD4, GAS6, GLIS3, GLUL, GPHRB, GRAMD2B, GRAMD4, GRB10, HAPLN2, HBA1, HBA2, HBB, HERPUD1, HIC2, HLF, HMCES, HNRNPH1, HPCAL1, HS6ST1, HSD17B7, HYAL1, IFFO2, IFNGR1, IGF2R, IGSF9B, IMPDH1, INSR, IP6K2, IRAK3, ITGA9, JARID2, JDP2, JUND, KALRN, KCTD9, KDM3A, KIAA0825, KIF17, KLF12, KLF2, KLF7, KLF9, KYAT1, LDLRAD4, LENG8, LHFPL6, LIFR, LIMD1, LMBR1, LPL, LRCH1, LRRC1, LRRN2, LSS, LUC7L2, LYST, MAN2A1, MAP2, MAP4, MARCHF6, MED13L, MINDY2, MLLT3, MMP28, MT1A, MT1E, MT1M, MT1X, MT2A, MTMR14, MYO5C, NAA60, NBPF20, NCALD, NCKIPSD, NCOA3, NET1, NFKBIA, NIPAL3, NOL11, NOVA2, NR4A1, NUDT16, OTUD7A, PACSIN2, PAQR5, PARD3B, PCDH19, PDK4, PDZD2, PELI2, PER1, PHIP, PHKA1, PIEZO2, PIP4K2A, PKD2, PLEKHG1, PLXDC2, PNMT, PNPLA2, POLR3C, PPFIBP1, PPP1R16B, PRDM11, PRDM6, PRELID2, PRKAR2A, PRKX, PRPS1, PRSS23, PSD3, PSEN1, PTPN18, PTPRM, RAB12, RAB1A, RASAL2, RASL10A, REPS2, RHOB, RND3, RNF115, RNF130, RNF157, RRAS, RREB1, RYBP, SASH1, SEC16B, SEPTIN9, SFMBT2, SH2D3C, SH3BGRL2, SH3RF1, SH3RF3, SHISA3, SIRT5, SLC19A2, SLC22A23, SLC75A1, SLCO3A1, SMARCA2, SMCHD1, SMTN, SNED1, SNTG2, SNX8, SOS2, SPRED2, SREBF2, SRGAP2, SRGAP2B, SRGAP2C, SRGN, SRSF6, STARD3, STARD8, STC1, STIM1, STK24, STK39, STPG1, SUN2, SUSD6, TACC1, TAF13, TAL1, TAMALIN, TBC1D10A, TBCD, TBXA2R, TCF7L1, TFDP2, TIPARP, TLE1, TLN2, TMEM233, TMEM64, TMTC1, TMTC2, TNFAIP3, TNS2, TP53I3, TPD52L1, TPK1, TPO, TRIM35, TSC22D3, TTYH2, UBALD2, UNC13B, WASF2, WDR47, WFS1, WNK1, XAF1, ZBTB8A, ZC2HC1A, ZCCHC7, ZDHHC14, ZFAND5, ZFHX3, ZFP36, ZFYVE28, ZNF189, ZNF512, ZNF516, ZNF518A

Column: NIHMS1835045-supplement-Supp_table_30.xlsx-PVneg_control-Gene
Caption: Mesothelial (Figs. 3D, S19-21, Table S29). Shared DEGs occurred across all and between genotypes (**Table S30**)
Genes (588): ABAT, ABCA10, ABCA9, ABCC1, ABCG1, ABL2, ABO, ACSL3, ACSL5, ACVR2B, ADCY9, ADGRL2, AEBP2, AFAP1L1, AFF1, AFF4, AGAP1, AGAP3, AGAP4, AGO2, AGPAT3, AGPAT4, AHDC1, AKAP13, AKT3, ALG13, ALMS1, ANAPC4, ANKFY1, ANKRD11, ANKRD20A1, ANKRD36, ANKRD36C, ANKRD6, ANKS1A, AP2A2, APBA1, APOLD1, ARAP3, ARGLU1, ARHGAP17, ARHGAP26, ARHGEF28, ARHGEF7, ARID1A, ARID1B, ARL15, ATP10A, ATP11A, ATP11C, ATP7B, ATXN1, ATXN3, ATXN7L1, AXIN1, B4GALT1, BACH2, BCKDHB, BCL2, BCL2L11, BCL7C, BCR, BICC1, BICD1, BLTP1, BRD4, C2CD2, C3orf70, CAB39, CACNB4, CAMK1D, CAMKK1, CARD8, CASD1, CCDC146, CCDC7, CCM2L, CCND3, CDC42BPB, CDH23, CDK14, CDK17, CDK19, CDYL2, CENPP, CEP120, CEP95, CFAP70, CHD7, CHST15, CHST3, CLEC1A, CLIP2, CLMN, CMIP, CNOT6L, CNTNAP3B, CNTRL, COL25A1, CORO2B, CPNE5, CREB5, CSAD, CSRNP1, CTDSPL, CTIF, CTPS2, CUX1, CYRIA, CYTH1, CYTH3, DAB2IP, DAZAP1, DCBLD1, DDX60, DDX60L, DENND2A, DENND2C, DENND3, DEPTOR, DGKH, DICER1, DIP2C, DISC1, DLG5, DMTF1, DNMT3A, DOCK1, DOCK6, DOCK9, DOP1A, DUSP6, EBF4, EEIG2, EEPD1, EFCC1, EGFR, EHMT1, ELFN1, ELMO1, ELOVL7, EML3, EML4, ENPP2, EP400, EPAS1, EPB41L2, EPB41L3, EPB41L5, ERC1, ERGIC1, ESYT2, ETF1, EXOC2, FAM120A, FAM120B, FAM184A, FAM193A, FAM20C, FAM78A, FARP1, FARS2, FBN1, FBRSL1, FBXL7, FBXW7, FGD4, FGD5, FLT4, FLVCR2, FMNL2, FMNL3, FNBP1L, FNDC3B, FOS, FOSB, FOSL2, FOXK1, FTO, FUT8, FYN, GABBR1, GABPB2, GAK, GALNT1, GALNT18, GALNT7, GARRE1, GFOD1, GNA11, GNA12, GNAI2, GNB5, GOLGA8A, GPCPD1, GPSM3, GRAMD2B, GRAMD4, GRB10, GRK5, GSE1, HBA1, HBA2, HCLS1, HDAC4, HECTD4, HEG1, HERC3, HERC6, HIC2, HIVEP2, HP1BP3, HPCAL1, HS6ST1, IGF2R, IGSF9B, INHBB, INPP4A, INPP5A, INPP5D, INSR, INTS3, IQCN, IQGAP2, IQSEC1, IRAK3, ITGA9, ITGB5, JARID2, JAZF1, JDP2, JMJD1C, KANK2, KCNN3, KCTD1, KCTD3, KDM3A, KDM6A, KIAA1671, KIF3B, KLF12, KLF7, KYAT1, LAMB1, LAYN, LDLRAD4, LEF1, LIMD1, LIMK2, LMBR1, LMTK1, LOXHD1, LOXL1, LPCAT2, LRCH1, LRP5, LRRC1, LRRN2, LSG1, LSS, LUC7L, MAD1L1, MAN2A1, MAP4, MAP4K2, MB21D2, MCF2L, MCM3AP, MDN1, MED13L, MED14, MEF2D, MERTK, MGAT4A, MGAT5, MLLT1, MLLT3, MLLT6, MLXIP, MMP24OS, MRTFA, MSANTD2, MSI2, MTMR14, MX1, MX2, MYCBP2, N4BP1, NAV1, NAV2, NAV3, NBDY, NBEA, NBPF15, NBPF9, NCALD, NCBP3, NCK2, NCKIPSD, NCOR2, NDE1, NDRG1, NFASC, NHSL1, NINJ2, NISCH, NMNAT3, NOS1AP, NOTCH4, NOVA2, NPIPA1, NPIPB4, NPIPB5, NPTN, NSUN4, PABIR3, PACS1, PACSIN2, PALD1, PAPSS1, PARD3B, PARP12, PARVB, PBX2, PCDH19, PCED1B, PCNX2, PCSK5, PDCD6, PDE4D, PDE8A, PDGFD, PDS5A, PDZD2, PDZD4, PELP1, PER1, PER2, PFKFB3, PHC2, PHF20, PHKA1, PI4KA, PIEZO1, PIP4K2A, PIP5K1C, PITPNA, PITPNC1, PKD2, PKIG, PLCB1, PLCB4, PLCL2, PLEKHA2, PLEKHG1, PLEKHG2, PLPP1, POLA1, POLR3C, POM121, PPARD, PPP1CB, PPP1R16B, PPP6R3, PRDM11, PRDM16, PRELID2, PREX2, PRICKLE2, PRKAR2A, PRKCE, PRKX, PSD3, PTCD2, PTPN12, PTPN9, PTPRM, PXDN, PXK, PXN, QSER1, QSOX2, RAB10, RAB11FIP3, RAB40B, RAD51B, RALB, RANBP17, RAPGEF2, RASIP1, RBM14-RBM4, RBMS2, RCOR1, REPS2, RFTN1, RHBDD1, RIN3, RNF115, RNF213, RNF217, RNF220, RNF4, RORA, RPS6KA2, RPS6KA5, RPTOR, RREB1, RYBP, SAMD4B, SASH1, SDC3, SEC24B, SEPTIN9, SERGEF, SERINC5, SFI1, SFMBT2, SFPQ, SH2D3C, SH3BGRL2, SH3PXD2A, SH3RF3, SHANK3, SIN3B, SIPA1L2, SIRT5, SKI, SLC16A2, SLC20A1, SLC22A23, SLC23A2, SLC25A26, SLC35D4, SLC35G2, SLC45A4, SLC66A2, SLCO3A1, SLFN11, SLX4IP, SMAD2, SMAD3, SMAD6, SMAP2, SMARCA2, SMARCC1, SMCHD1, SMURF1, SMYD3, SND1, SNED1, SNRK, SNTG2, SNX25, SNX9, SOCS5, SOS2, SPAG9, SPAST, SPATS2L, SPIN1, SPPL3, SPRED2, SPRY4, SPSB1, SPTBN1, SPTLC2, SREBF2, SRGAP2, SSBP3, SSC5D, STARD13, STARD8, STAT5B, STK10, STK24, STK39, STXBP1, STYXL1, SUFU, SUSD6, SYCP2, TAFA5, TAMALIN, TANC2, TBC1D12, TBC1D2B, TBC1D32, TBC1D9, TBCD, TBL1X, TCF20, TCF4, TCF7L1, TCF7L2, TET3, TFCP2, TFDP1, TFDP2, TIPARP, TLE1, TLE2, TLK1, TLN2, TMCC3, TMEM117, TMEM131, TMEM184B, TMEM233, TMEM63A, TNPO3, TNS1, TRAF5, TRIO, TRIP12, TSC22D3, TSHZ1, TSHZ3, TSPAN9, TTC39C, TTF2, TTYH2, UBAP2, UBASH3B, UBN2, UBP1, UBR4, UGGT2, UNC5B, URB1, USP12, USP24, USP36, USP6NL, USP7, USP9X, UTRN, VAV2, VEGFA, VIP, VPS26B, VWCE, WASF2, WBP1L, WDFY1, WDFY3, WDR27, WDR44, WDR47, WNK1, WT1, WWTR1, XAF1, XPO1, YBX3, YES1, ZBP1, ZBTB11, ZBTB37, ZC3H3, ZC3HAV1, ZCCHC14, ZCCHC7, ZDHHC13, ZDHHC14, ZDHHC9, ZFHX3, ZFYVE28, ZFYVE9, ZHX2, ZMYND11, ZNF121, ZNF236, ZNF251, ZNF280D, ZNF423, ZNF467, ZNF496, ZNF516, ZNF532, ZNF578, ZNF587, ZNF592, ZNF618, ZNF630, ZNF704, ZNF780B, ZNFX1, ZRANB1

Column: NIHMS1835045-supplement-Supp_table_30.xlsx-RBM20_control-Gene
Caption: Mesothelial (Figs. 3D, S19-21, Table S29). Shared DEGs occurred across all and between genotypes (**Table S30**)
Genes (197): ABCA5, ACSL3, ADAMTSL2, AGAP3, AHDC1, AKT3, ALG13, ANKS1A, ARAP3, ARGLU1, ARHGAP26, ARL17B, ARRDC2, ATP11B, ATP7B, ATXN3, B3GNT5, B4GALT1, BACH2, C1orf56, CAMKK1, CAMTA1, CASD1, CBFA2T3, CCNH, CDC42EP5, CDC42SE1, CDK14, CLEC1A, CNOT12, COL25A1, CORO2B, CPD, CRY2, CSRNP1, DCUN1D4, DENND2A, DIP2C, DOCK1, DOCK9, DUSP2, EBF4, EGFR, ELF2, EPB41L3, EPB41L5, ERO1B, FAM117B, FAM20C, FAM78A, FARP1, FOS, FOSB, GABBR1, GKAP1, GNAI2, GNB5, GPHRB, GRB10, HBA1, HBA2, HBB, HCLS1, HMCES, HYAL1, IFNGR1, IGF2R, IGSF9B, IMPDH1, INSR, INTS3, IP6K2, IRAK3, ITSN2, JDP2, KLF12, KLF7, KLRD1, LAYN, LCAT, LDLRAD4, LENG8, LMBR1, LOXL1, LPL, LRP5, LRRC40, LRRN2, LYST, MAP4K2, MBOAT2, MCF2L, MED13L, MEF2D, MLLT3, MMP28, MOB2, MT1M, MT2A, MTARC2, MTMR14, NADK, NAMPT, NASP, NBDY, NBPF20, NCKIPSD, NCOR2, NHS, NINJ2, NISCH, NOD1, NOS1AP, NOVA2, NUDT16, PARD3B, PCDH19, PCOLCE2, PDE9A, PDZD2, PEAR1, PELI2, PER1, PIP4K2A, PIP5K1C, PKD2, PNPLA2, POLR3C, PPP4R1, PRDM11, PRDM6, PRKAR2A, PRKX, PRSS23, PSD3, PTPN18, PTPRM, PXN, RANBP17, RASIP1, RASL10A, REPS2, RNF115, RPS6KA2, RRAS, SASH1, SEC16B, SFMBT2, SH2D3C, SH3BGRL2, SH3RF3, SHANK3, SIN3B, SIRT5, SKI, SKIL, SLC25A27, SLC25A28, SLC75A1, SLCO3A1, SMARCA2, SNTG2, SOS2, SPAG9, SPRED2, SRGAP2, SSBP3, STARD3, STK24, STK39, STX2, SUSD6, SYCP2, TAMALIN, TBCD, TBL1X, TLN2, TMEM233, TMTC2, TNS2, TP53I3, TPD52L1, TPO, TSC22D3, TTYH2, UAP1, UBALD2, VAV2, WNK1, XAF1, YBX3, ZC2HC1A, ZDHHC13, ZDHHC9, ZNF251, ZNF467, ZNF516
